Paper: PMC9847146
Gene lists read by software from the paper's tables and supplementary files (Rummagene). Names were converted to human gene symbols, whatever the organism studied; row order is not kept.

Column: 13058_2022_1595_MOESM9_ESM.xls-MEP_diverged_top200genes-COL17A1
Caption: in Table 5, and the breakdown of specific enrichments is shown in Additional file **9**  Additional file 9: Data 5. Gene ontology analysis, Related to Figure 3. Contains details of gene ontology analysis. All gene hits considered converged or diverged from primary tissue are listed here, as per the methodology described in the Methods. The specific genes found in each of the putative gene sets as well as the full report from geneontology.org
Genes (213): CA9 SYT7 CXCL1 LDLR CD59 DDX39A AHNAK2 APLP2 EPHB2 CCND2 DSC3 DDX21 GSN DSP CHPF NOLC1 IFI6 ST6GALNAC2 ATP2B4 IGFBP7 SLITRK6 HSPA8 LOXL4 EPHA4 LRP10 PTPRF PTK7 ENDOD1 EHF NOP58 GPC1 LGALS3BP LOXL2 ODC1 DAB2IP SLC3A2 OS9 SMTN NDRG1 CRABP2 TPM1 SCPEP1 KLK7 CNBP SLC16A3 QSOX1 LMNA PLD3 HSPB1 THY1 COL7A1 ITGA3 GPRC5A KRT16 PRSS12 MMP7 H3-3B SLC1A6 SOX9 CELSR2 TMEM132A NFE2L1 DHRS3 CSPG4 TCP1 SPARC SPTBN1 MXRA5 NUAK1 FLNB CTSH PAM TCN1 SEMA3C SFPQ CRLF1 SYT12 SORCS2 DEPP1 ENC1 ATRN CAMK2N1 NECTIN1 PSAP LAMA3 CTSA FAM131B GJB2 CLSTN1 PRMT1 APOE TIMP3 SH3PXD2A JAG2 ITGB6 IL20RB PLEC CD109 HSPA5 LAMA5 TUBB4B GRN LAMC2 MEGF6 GJA1 KCTD11 BHLHE41 MEGF8 IFITM10 LTBP2 FLNA COL4A5 ABCA12 CERCAM ITPR1 PBXIP1 PLXNA3 SLC9A7 L1CAM DSC2 COL5A2 SIRPA MMP14 FGF11 CTSD DKK3 NQO1 IGSF3 HSPD1 H2AX LAMB3 NUCLEOLIN DDR1 SULF2 SERPINA3 NOTCH3 PXDN TINAGL1 HMCN1 CLCA2 FAT2 CDHR1 AGRN MAF PROS1 CHST3 MYOF SEZ6L2 APP SLPI PLXNB1 HSP90AA1 SESN3 COL17A1 PROM2 LAMB1 FAT1 MRC2 TGFBI ITGAV ITGB4 GAA CASP14 ABCA2 SORT1 SPOCK1 SERPINE1 COMP FKBP4 ACTG1 FBLN1 SLC43A3 NDST1 SRSF7 IGFBP2 MME CCDC3 KRT15 PLXNB2 NPC2 SOSTDC1 SLC2A1 PLXDC2 ADAMTS15 PLOD1 ADGRG1 LTBP3 LAMP1 MGP DSG3 TGFB1 SDK2 FRAS1 CDH1 TXNIP HNRNPA2B1 HNRNPU KANK4 PLAT COL5A1 PTPRK MMP13 FN1 SCARB2 CTSB CAST CLCA4 HEPH CELSR1 CDH3 PMEPA1 RNF152 HNRNPC

Column: 13058_2022_1595_MOESM9_ESM.xls-MEP_diverged_top200genes-Unnamed_3
Genes (20): LAMA5 CDH3 MME DDR1 ITGB4 DSG3 FN1 COL5A1 SPARC SPOCK1 LAMA3 ITPR1 COL5A2 DSC3 MMP7 LAMB1 SYT12 ITGB6 MMP14 CDH1

Column: 13058_2022_1595_MOESM9_ESM.xls-MEP_diverged_top200genes-Unnamed_4
Genes (10): MMP13 ADAMTS15 SPOCK1 SYT7 TIMP3 LAMB1 COL4A5 COL17A1 CDH3 SPARC

Column: 13058_2022_1595_MOESM9_ESM.xls-MEP_converged_top200genes-INPUT_HGNC_SYMBOLS
Genes (213): PRRC2C MRPL27 FOXO1 GALNT10 MXI1 SLC39A8 CNDP2 TPGS2 ZSWIM4 PRKAG2 YIF1B JAM3 STAT2 CHD2 GTF3C6 SUCLA2 BOC KCNK6 TIMM21 SUB1 OBSCN MEAK7 ADORA2B FASTKD4 MRPL1 IL34 ATP1B3 SMC4 FNDC3B SORBS1 MYH14 TUG1 SRP14 GPR180 ANAPC11 SEPTIN7 BLM BCL2L11 COL12A1 RHOA KDM2A MRPS35 SHMT1 UQCRC2 CISD3 ARF6 PI4K2B PRMT3 CDC25C VPS35 NR4A2 MRPS10 MICOS10 PDLIM2 ALDH1B1 MCUB CAP1 RIPOR1 ELAC2 TMEM106C PDCD6 PLK2 ENTPD6 SLC22A17 CARS2 POC1A UBC MTCH2 MAPKAPK2 LRP1 IER3 EIF2B1 IRF2BP2 CDA ORC1 PPP5C ATP5MJ CENPH PDIA6 STIL PIM1 IDS ARRDC1 MRPL39 RHOD SSR1 PLS1 PTGES2 HBP1 ACADVL PDHB SAPCD2 COL1A1 DDOST AASDHPPT BGN TCF4 DUS1L PROSER2 SCOC RDH11 KLF9 CBFB SLC40A1 SMIM30 MRPL12 SLC2A6 ASF1A RBCK1 PKN1 LRR1 RHOBTB2 NUDCD2 YWHAQ PRPF31 COPS8 KPNB1 FOXC1 POLA2 RPUSD1 MSH2 RPS6KA4 TP53INP2 B3GNT3 COL5A3 HDAC5 NUBP2 TM4SF1 TSR3 OXTR KIF15 KIF4A MCCC2 TOMM22 HLA-F RNH1 MDFI NDUFS6 NCOA7 CAPG CHI3L2 SPARCL1 NDUFB10 CMAS CELF2 ANO6 SLC25A5 RPS6KB2 YIF1A SPTSSA TXN2 BZW1 HDHD5 CIP2A CDT1 SYVN1 EIF2S3 ASH1L HPRT1 WASF2 CCDC80 BABAM1 EFHD2 XRCC3 GLS METTL5 COL3A1 SOCS3 KMT2C PSMG1 NAA10 SEC23A ATXN10 GSDME ARL5A ZEB2 MRPL11 STX3 RAP1GDS1 HACD3 TUBG1 MRPS16 B3GNT2 MED13L STC1 ARHGEF10L TSPAN4 CCNG1 NLN DBNL SNX7 RALY DNAJC15 ZNFX1 TAGLN2 ABHD4 OSTC RALGDS APTX CACNA1C CPXM2 SND1 GNA15 NUDT5 POLD2 CLIP3 LHFPL2 AHDC1 PAGR1 STMP1 SLC25A10 SUMO3 COPE

Column: 13058_2022_1595_MOESM9_ESM.xls-MEP_converged_top200genes-Unnamed_3
Genes (20): MRPL39 FOXC1 RHOA SLC39A8 MRPL12 SLC25A5 CLIP3 TOMM22 SLC25A10 STX3 MRPL27 COL1A1 PLS1 COL12A1 MRPS16 BCL2L11 RAP1GDS1 MRPL1 VPS35 RHOD

Column: 13058_2022_1595_MOESM9_ESM.xls-MEP_converged_top200genes-Unnamed_4
Genes (17): PLS1 MRPL11 UBC YWHAQ MCUB MRPS10 PRKAG2 LRP1 CLIP3 DNAJC15 MRPS35 ARF6 SORBS1 MRPL27 KPNB1 OBSCN TIMM21

Column: 13058_2022_1595_MOESM9_ESM.xls-MEP_converged_top200genes-Unnamed_5
Genes (6): COL3A1 TUBG1 RHOBTB2 SORBS1 CAPG COL5A3

Column: 13058_2022_1595_MOESM9_ESM.xls-LEP_diverged_top200genes-INPUT_HGNC_SYMBOLS
Genes (212): ITGAV PDGFB TSPAN2 LTBP2 PERP HMCN1 PIK3R1 CCND1 MMP12 F3 CCN2 MMP7 FLNB ABLIM1 NDST1 KIF1C SLC43A3 ATP10B SORT1 TIMP3 IGFBP3 HMGA1 INPP5D CEACAM6 PTPRZ1 GSN KRT10 LAMP1 SERPINB4 CFTR FLNA ABCA12 ADAMTSL4 KRT4 ITGB4 GPAT3 GUCY1A1 COL18A1 NTN4 GJA1 VTCN1 FAT1 HSPD1 MYL9 AGRN ENC1 TLR4 GNS PKP1 KRT5 DSG2 QSOX1 HEG1 TANC2 GM2A CHD3 DSP CLCA2 PSAP TF COL4A2 CD81 CDKN2B NECTIN1 TPM1 COL17A1 SLPI SAA2 KRT13 MME LMNA MGP IGFBP7 NOP58 HEPH PTPRK CLDN11 TNS4 CALD1 PLXNB2 GRN SCPEP1 CFI PROM2 APP FBXO32 SRSF2 FBLN1 ANKRD13A ZMAT3 NEBL MEGF8 DSC3 ACTA1 COL5A1 APOE SLC9A7 DHRS3 SESN3 SPTAN1 HSPA5 PLAT COL5A2 MYH14 FRZB TUBA1C NOTCH3 CCND2 MYOF MACC1 LAMB2 ODC1 TRIM29 PNP PPP2CA PROS1 SCD5 BBOX1 NBEAL2 LRP1 CRIM1 EMP1 FTH1 PMEPA1 SERPINA3 MT2A PBXIP1 CD59 WNT5A TIMP2 PTPRF PPL ANKRD1 TGFB2 CLSTN1 IVL DSG3 EPHA4 RASSF4 AHNAK2 SPOCK2 GPNMB PIEZO1 KRT14 RPS3 ABCA2 DDX39A THBS1 APLP2 GAA CTSB DYSF LTBP1 TCP1 TNC IFI6 CDKN1A IGFBP5 FLRT2 ANTXR1 CTSH CHL1 CCL28 SCNN1A ITGB6 CCDC80 SERPINE1 WLS TGM5 IGFBP2 COL4A1 IL20RB ITPRID2 TMTC1 LRP10 ATP12A TRIM2 H2AX DUOX1 LTBP3 CD24 ARL6IP1 JAM2 GLYATL2 FAT2 CELSR2 FGF11 PHLDA2 CALML3 NUCLEOLIN LRATD1 FRAS1 CLCA4 SPINT1 TAGLN FN1 TRA2B JAG1 ZBTB4 TIMP1 HSPA8 PSCA TCN1 HSPG2 RHCG SPINK5 C3 TMPRSS4 ITGB8 FLG GPRC5A LAMA5

Column: 13058_2022_1595_MOESM9_ESM.xls-LEP_diverged_top200genes-Unnamed_3
Genes (18): ITGB8 COL17A1 DSC3 MMP7 CALML3 COL5A2 COL4A2 TIMP3 COL5A1 SPINK5 ITGB6 DSG2 SERPINE1 LAMB2 TIMP2 DSG3 PLAT LAMA5

Column: 13058_2022_1595_MOESM9_ESM.xls-LEP_diverged_top200genes-Unnamed_4
Genes (16): DYSF FN1 ADAMTSL4 GPNMB DSC3 COL18A1 COL4A1 SLPI SCPEP1 SERPINA3 SERPINB4 ITGB4 TIMP1 LAMB2 TIMP3 SPOCK2

Column: 13058_2022_1595_MOESM9_ESM.xls-LEP_converged_top200genes-INPUT_HGNC_SYMBOLS
Genes (211): PGK1 CAVIN2 COQ2 LSR BAZ2A PATJ LSM3 IDO1 POLR3G GGCT GRB10 METTL26 GHITM YIF1A ABCE1 MRPL57 SFRP1 GJA5 ATP5PF TXNDC12 PDCD10 NUDT5 SGO1 SNX17 NID2 H4C3 SSU72 AGPAT5 DSCC1 HOMER3 TUG1 RDH10 STOML2 CENPN MRPL52 GAL CLMN ERH CISD3 HS3ST2 PA2G4 RBPMS NDUFAB1 PXDC1 SGO2 KDM7A NOP10 SCOC RPS6KB2 CCNE2 DNMT1 RAB32 ATXN10 SRP14 BOD1L1 CENPI UBE2G2 GADD45GIP1 ITGA2 RMI2 BLM CBFB RPA1 PAGR1 CNOT7 PYURF KRT6A POMP UPP1 SYVN1 TMPRSS11E ATP5PB CD9 MED13 GIPC1 KDM5B HSD17B1 PRMT6 CAPS CAVIN1 HELZ2 ARPC1A HSPA6 TRAPPC5 NHP2 MRPS15 MRPL19 DERA APOL1 PES1 NDUFV1 VPS26A OSTC NR2F6 PSRC1 RRAGA SRCAP NRIP1 SPNS2 C6orf132 ASH1L TEP1 RARG TUBG1 SELENOH COPE STK25 PWP1 DARS2 NT5E ABCC3 CLDN1 ALOX5 LHFPL2 SLC75A1 POLQ H2BC21 GSKIP SPC24 EBNA1BP2 SP1 RASGEF1B SPON1 CHAF1A PLS1 MTMR3 SH3KBP1 GPS1 CENPU GTF3A SCARA3 VPS35 SMC2 GAS2L1 LPCAT2 MYADM POP1 CHAC2 SRSF9 HAUS1 DLAT CDC25C OXCT1 CCT2 KMT2A CHMP4B UQCRQ PIN1 TPD52 WDR26 ITPA WNT10A NDUFS2 CPEB4 NEO1 ELF3 KNL1 SCARB1 EEF1E1 TSEN54 ALS2CL TMEM14A PSMG1 CYRIB FEN1 PARPBP CLPTM1L IL6ST ADSL NFAT5 HSD17B10 KLF10 MRPL27 TSR3 DCBLD2 BNC1 YWHAG MROH6 AKT3 ANAPC11 TIMM21 ANXA6 OAT CALM3 VBP1 IL1RN MRPL51 SDHA LRAT CLIC3 SERBP1 AUNIP COLGALT1 TXN2 SDHB HIVEP1 AP2M1 TPGS2 POLDIP2 CXCR4 TIMM17A BAX MRPS35 PDHA1 SLFN5 PARP14 SPAG5 SMURF1 MRPL23 BCL7C RORA

Column: 13058_2022_1595_MOESM10_ESM.xls-CKIT_upreg_top200genes-INPUT_HGNC_SYMBOLS
Caption: would not have been predicted from the geometric mean index analysis alone (Additional file **10**)  Additional file 10: Data 6. Gene ontology analysis, Related to Figure 5. Contains details of gene ontology analysis. All gene hits considered converged or diverged from primary tissue are listed here, as per the methodology described in the Methods. The specific genes found in each of the putative gene sets as well as the full report from geneontology.org
Genes (200): NUP58 MAST2 SEC23B DIAPH2 ZNF148 WDFY3 LTN1 EGFR G0S2 DIAPH3 SH3BGRL PDGFB EPB41L3 GNPTAB KCNAB1 GBE1 ZNF711 RABGAP1L APBB2 ACTN4 FSCN1 SERPINA1 TM4SF1 ATXN2 WNK1 GLIS3 SGMS1 USP7 CKAP5 SRPK1 TFG ANKRD12 ROCK1 NFYB GOPC FDCSP PPM1A DTX3L WDR43 GDI2 FEM1C ARF4 EIF3J ELK4 SCAF11 FMNL2 XRN1 SEC24B SERPINA5 SPTLC2 SOCS4 MIGA1 SDCBP BDP1 PGM2L1 API5 CEP350 KLHL36 DOCK5 TSR1 MOB1A CYTH3 PLA2R1 MBOAT2 GSK3B SMC1A SPTAN1 RHPN2 CRK CD46 EP300 AGFG1 SOS1 AGPAT5 STRN CUL5 DCBLD2 ANKRD13A PLCB1 PRKX CHI3L2 ERBB3 HSPA9 KCNJ6 HNRNPA2B1 MYO1D MEST NF2 RLIM ADAR YTHDF3 DAP EPS15 MAP2 MAPK1 USP10 GOLT1B ETFA PRPF40A MAGT1 RDH10 IMPDH2 AP1AR PDK3 DCLK1 RAPH1 CCT8 SECTM1 POLR2B ZFYVE16 FAM107A MDM2 SMIM14 GPAT3 RALGAPA2 VCPIP1 BST1 PPP4R2 YEATS2 ADAMTSL4 NIN CAND1 U2SURP EIF3B AVL9 ACO1 CASZ1 PTPRJ GCN1 PHC3 HS6ST2 PDK4 LRRC8B SLC25A24 IFNAR1 RIPK2 USF3 CUL4B CLCN3 TRIM33 EEA1 B4GALT1 PHIP POFUT4 CDC73 AMOTL2 PDCD11 CADPS2 SNRNP200 ANXA3 WNK2 HELZ LTF HERC1 FKBP5 CLDN4 PPIP5K2 PUM1 TMEM263 PRR14L VCL RSU1 GNPNAT1 TMCO4 TMPRSS3 DUSP1 PIK3AP1 VMP1 NT5DC2 KIF3A PPP1CC PAPOLA NANOS1 MGST1 RYBP ABCD3 PIK3R3 TPD52 CCT6A LDLRAD4 WDR36 TCP1 LNX1 TPR TMEM65 PEA15 PLCXD3 ESRRG PDZK1IP1 DDI2 GK5 AP2B1 IPMK SPARCL1 CHST9 EIF2AK2 FOXN2 SMURF2 KDM5B MBNL2

Column: 13058_2022_1595_MOESM10_ESM.xls-CKIT_upreg_top200genes-Unnamed_3
Genes (9): PIK3AP1 EGFR WNK2 MAPK1 MOB1A GCN1 SOCS4 PDK4 ROCK1

Column: 13058_2022_1595_MOESM10_ESM.xls-CKIT_upreg_top200genes-Unnamed_4
Genes (8): PDK3 ERBB3 WNK1 PIK3R3 RIPK2 GSK3B EIF2AK2 MAST2

Column: 13058_2022_1595_MOESM10_ESM.xls-CKIT_downreg_top200genes-INPUT_HGNC_SYMBOLS
Genes (197): S100P SERPINB1 TACSTD2 DHRS9 PLAU CLCA4 ZNF385A SMPD3 S100A2 CASP14 THY1 GRN CD9 S100A11 CD63 NELL1 LY6E NDRG1 KRT6B LAPTM4A SCPEP1 HS3ST6 DSC3 SEMG1 MMP7 SERPINB5 ATP10B TMEM59 STC1 BBOX1 CPB1 CALB1 APP PLAT SYT8 RBBP8 ID3 KLK5 DUOX1 TRIM29 NECTIN1 TFRC LGALS7 DDR1 SCARB1 CALR MRC2 PLXNB1 LAMB3 PPIB RAPGEFL1 FAT2 PRNP FLG NMU APLP2 SORT1 CEACAM6 EEF2 ANTXR1 CD200R1 CD81 FMO2 A2M BMP3 FTH1 NPC2 HEPH LAMP2 POU2AF1 PNLIPRP3 GPM6B PKIA TMEM123 S1PR5 ANKRD65 CRISP3 ID1 TINAGL1 RPS28 MMP13 PERP ITGB4 SPINT2 ADIRF RNF145 CACNA1C SERPINB2 CEACAM5 NFE2L1 CD36 COL17A1 KRT13 CDH3 CTSD FIBIN BTG2 COL5A2 CD44 IL20RB CTSB EDAR GPC1 NOTCH1 PLOD1 KRT16 CHST2 DSG3 KLK7 LDLR ITGA3 AOC1 SDC1 EMP2 PIK3R1 LOXL2 GAPDH IGFBP7 SELENOP IRF6 CHPF LUM FBXO32 CTSC ITM2B LAMB2 S1PR1 CEACAM1 NELL2 MMP14 SLPI ITGB6 PKM PLA2G4D ACTG1 CNTN6 CYP4B1 USH1C TCN1 CALML3 SERPINB13 KRT14 KRT10 STEAP4 ITGA6 F3 UPK1B SESN3 DHCR24 INPP5D CDKN1A MTUS2 CD151 P4HB GSN GCNT3 SPARC GJA1 RELN TMPRSS4 SLC1A6 ISLR2 CD109 PKP1 CELSR2 TGFB1 DHRS3 PROM2 S100A9 PAMR1 KRT15 TMTC1 ANXA1 HSPG2 CEACAM7 GM2A TNC COL1A2 FXYD3 GSTP1 DNAH3 SQSTM1 MME SLC2A1 IGFBP2 SEMG2 HPGD ATP12A GLYATL2 SAT1 FAT1 PSAP BSG S100A7 GLUL TSPAN1 SBSPON

Column: 13058_2022_1595_MOESM10_ESM.xls-CKIT_downreg_top200genes-Unnamed_3
Genes (11): PLA2G4D SYT8 SERPINB2 DSG3 ITGA3 ANXA1 ITGB4 CNTN6 SERPINB1 SERPINB13 CALR

Column: 13058_2022_1595_MOESM10_ESM.xls-CKIT_downreg_top200genes-Unnamed_4
Genes (12): CDH3 SPARC DSC3 CALB1 PKP1 ITGA6 CALM3 ITGB6 PLAU PLAT SERPINB5 SERPINB2
